Source: Rummagene, which extracts columns of genes from supplementary tables. Genes are given as human symbols even where the study used another organism, and not in the table's order.

Genes (15): ACE ADRB2 AGTR2 APOE CYP46A1 GSTM1 IGF2 MFRP MMP9 MTHFR NPPA OPA1 SERPINE1 TLR4 TP53
Column: IJO-59-31.nxml--Gene_name
Caption: TNFα. The role of these genes in the etiology of POAG is still controversial [**Table 5**]  Different candidate genes associated with glaucomaANPAGTR2ACEP21TLR4XRCC1 and XPDPAI1MMP9MFRPHsp70CYP46A1B2ARTNF alphaP53OPA1MTHFRIL1βIL-1β(-511) and IL-iβ(+3953)IL1A (-889C/T), IL1B(+3953C/T), and IL1B(-511C/T)GSTM1GSTM1andT1APOEIGF2

Paper: PMC3038510
